Paper: PMC6906256
Source: Rummagene, which extracts columns of genes from supplementary tables. Genes are given as human symbols even where the study used another organism, and not in the table's order.

Column: 41380_2018_Article_306.nxml--PE_study_findings
Caption: The semi-targeted DIA approach (see Supplementary Material) was used to quantify the levels of **2**  Differential protein expression in PEGene namesVTNC1RLC8BC8ACFHC5C4BPAC2MASP1C1SCFBC8GC1QAC4AC1QBCFICLUC1RC6C1QCC4BPBCFHR5C9CFDSERPING1MBL2C4BC7C3
Genes (29): C1QC, C9, C1RL, C4B, C5, MASP1, C4BPA, C1QB, CFB, C1QA, CFI, C8B, CFD, CFH, C1R, C7, C8A, MBL2, C1S, SERPING1, CLU, CFHR5, C6, C3, C4A, C2, C4BPB, C8G, VTN
